Source: Rummagene, which extracts columns of genes from supplementary tables. Genes are given as human symbols even where the study used another organism, and not in the table's order.

Genes (39): ABCA6 ADGRL2 ARID1A ARID1B ARID4B ARID5B ATM B2M BCAT1 BCL10 BCL11A BCL2 BCL6 BCL7A BRAF BTG1 BTG2 BTK C2CD2 C4B_2 CA8 CARD11 CCND3 CD19 CD274 CD58 CD70 CD79A CD79B CD83 CDC73 CDKN1B CDKN2A CDKN2B CIITA COL12A1 COX10 CREBBP CTDP1
Column: PIN-73-58-s001.docx-3-ABCA10
Caption: Supporting information  Click here for additional data file

Genes (38): CXCR4 CYLD DDX10 DDX3X DDX46 DDX5 DNMT3A DTX1 DUSP2 EBF1 EP300 ERCC5 ETS1 ETV6 EZH2 FAS FBXW7 FNDC3A FOXO1 FOXO3 FXYD6 GNA13 GRB2 H1-2 H1-3 H1-4 H1-5 H2AC11 H2AC17 H2AC6 H2BC12 H2BC21 HLA-A HLA-B HLA-C HNRNPD HNRNPDL QTMAN
Column: PIN-73-58-s001.docx-3-CUX1
Caption: Supporting information  Click here for additional data file

Genes (34): IBTK ID3 IFI44 IGLL5 IL10RA ILF3 IRF4 IRF8 ITPKB KLF2 KLHL14 KLHL2 KLHL6 KMT2D KRAS LPP LTB MALT1 MAP2K1 MCL1 MEF2B MIB2 MLLT3 MPEG1 MTOR MYC MYD88 NAV1 NCKIPSD NCOR1 NFATC1 NFKBIA NFKBIE NLRP8
Column: PIN-73-58-s001.docx-3-HVCN1
Caption: Supporting information  Click here for additional data file

Genes (38): OSBPL10 P2RY8 PAPOLG PAX5 PDCD1LG2 PERP PIK3CD PIM1 PIM2 PLCG2 POU2AF1 POU2F2 PPM1D PRDM1 PRDM15 PRKCB PTEN PTPN6 QTRT1 RB1 RCOR1 REL RELB RHOA RRAGC S1PR2 SF3B1 SGK1 SLA SMARCA4 SOCS1 SOX5 SPEN SPIB STAT3 STAT6 SUMO2 SYK
Column: PIN-73-58-s001.docx-3-NRAS
Caption: Supporting information  Click here for additional data file

Genes (30): CCN4 CDC50A TCF3 TCF4 TET2 TFEB TFPT TLR2 TMSB4X TNFAIP3 TNFRSF14 TNFSF13B TNFSF14 TOX TP53 TRAF3 TRRAP UBE2A WEE1 XPO1 ZC3H12A ZDHHC18 ZEB2 ZFAND5 ZFHX3 ZFP36L1 ZNF106 ZNF292 ZNF296 ZNF423
Column: PIN-73-58-s001.docx-3-TBL1XR1
Caption: Supporting information  Click here for additional data file

Paper: PMC10107664
